Source: Rummagene, which extracts columns of genes from supplementary tables. Genes are given as human symbols even where the study used another organism, and not in the table's order.

Genes (415): TCHH PRNP TRIM66 GPATCH2L FDFT1 FADS3 GAB2 ACSBG1 RTF1 TRPT1 HLA-DOA JAM2 CTSH ADGRD1 NOAZFP PAFAH1B2 MGST3 CDC42EP3 DENND1A SPOCK2 PITPNM2 PSCA HS3ST3B1 CD36 STAP1 RTBDN RPS12 ZMIZ1 SLC9A9 BIN1 CYP27C1 NOD2 WFS1 KCTD2 TMEM50A AGER ZNF341 KLHDC8B DDRGK1 RAF1 MS4A4A UBE2L3 TBCE SDAD1 HLA-A SDC4 HLA-B HLA-DQB1 SELL TYK2 FADS1 RBM6 FARP2 RERE SLC44A4 UNC13A LNX2 ELOVL6 LCE5A LSP1 CASR HLA-DQA1 TRAF3 EFCAB11 RHBDD1 CPEB4 RGMB PPM1K CYP2R1 SKAP1 TNFRSF11A PLTP HLA-C SHBG AK9 MAN2A2 FRMD6 LIPA NAPRT STK33 ABCB9 CYP2C9 NCAN PCSK7 CASKIN1 HHIPL1 PKNOX1 SNCA DRD2 ITGAE MAPT IFNK ADCY9 TBX2 STAT6 RAI14 TFR2 PRR18 BTNL2 KCNE2 SOCS5 POU5F1 FNTB LMTK2 VWA5A FTH1 GDF5 CDKN2A ZNF483 RAB40C CDH1 TMCC2 BAG3 CRCT1 KCNQ1 NFYC ZBTB38 DUT RAP1GDS1 PI16 FERMT3 FAM3C IPPK NFATC4 PAPSS2 GP1BA KIDINS220 PKMYT1 NEDD4 DCAF12 SLC67A1 GALM RBBP6 ROPN1L TPM1 C2 PXK NDRG4 RORA MTARC1 SNTG1 E2F6 SPRY4 YDJC COG6 ARRDC4 HAPLN1 MUC1 ANGPTL3 KCNJ11 PLCL2 DYRK1A PROCR HLA-DRA EHHADH KLHL25 SDHAF4 IFI16 MCM8 DNM3 REEP3 LDLR RGS1 EPO HLA-DQA2 ITSN2 TSC1 HLA-F PTPRJ ELMO1 LIMK2 CD40 SERINC3 UQCC1 CRY2 ICAM1 NOTCH4 PRC1 ATP2B1 NRG1 SLC9A4 DENND1B DGKQ THUMPD2 MC1R KIAA0040 CCDC167 TAB1 TNNI3K KCNH2 TNFRSF6B CIAO3 MOB3B GCDH CPEB1 VKORC1 BLK UNC5B IRF1 JMJD1C NR1H3 CHRNA3 SCYL1 CDC42BPB ARAP1 TMED10 CRTC1 CMKLR1 DDC DOCK7 ZNF385B SMOX SHB CHD1L SGCD SCMH1 SCN5A SFPQ RREB1 BAG6 GIT2 CELSR2 RIT1 PHF21A CCDC63 IL2RA FAIM2 DAP C5orf15 MDM4 NLRP3 CXCR4 CYP17A1 TNFRSF13B IL16 RASGRP1 MACIR MGAT4A CNNM2 WDR1 TTC39B MSMB ALDH2 CDKAL1 PABPC4 NSF TASOR CHRNB4 SIN3A NBPF14 ANKS1A PTCH1 CPVL PBRM1 STK39 GPLD1 ECE2 BARD1 MPHOSPH9 DNM2 TRAF1 MAP3K1 NFKB1 OR2J3 SHC4 EXOC2 MACO1 MTMR3 HMG20A MCTP1 SCARB1 NKX3-1 VAMP1 LCAT TRAF3IP2 TP53INP1 LRP5 FADS2 LPL NUMB UBE2D1 REL LEPR SLC15A4 OR4A15 HLA-DPA1 MTCH2 PIK3CG ILRUN ZNF365 HK1 ITPA MIA3 ANTXR2 BMF IKZF1 ACADM EDC4 CYP1A2 FGFR2 CFAP43 WDR12 UFSP1 HNRNPC CARD9 HOXD9 ERAP1 SOX5 SLCO6A1 SLC41A1 KCNK13 MOBP CLU TSBP1 GRB10 PEX14 CCHCR1 CRCP SORT1 LCE3E PSORS1C1 KIFAP3 IL1A IL33R ZC3HC1 TNXB ADARB1 STIP1 CETP GAK DOCK3 TRHR SLC2A9 VTCN1 IRF5 SCFD2 SH2B1 MICA MST1 TCF4 CDK4 ZFAND6 CD69 ATCAY CHRND CCR6 OSBPL1A IGF1 HTR4 DCLK1 KATNAL2 BTBD1 PSRC1 DAGLA AKR1B15 TMEM258 FAM110C RTEL1 ABO CLCN6 SBNO1 NPC1 FASTKD2 SLC22A5 IL13 GNA12 IGF2BP2 MMP24 DNAJC27 IGF2BP3 ARID5A DIPK1A CCDC85A NT5DC3 GCKR EIF2AK3 MTARC2 RNF213 ERBB3 SHTN1 FBXO40 PRKCZ PTH WDR37 STK24 HLA-DRB1 GZMB OPTN PGM1 CFB PUS10 APOA5 PLAG1 LRP1 ATF1 RPA3 IL27 ADIPOQ CD2AP POU3F1 BST1 CARS1 RSRP1 SLC12A9 MYRF PSMG1 PHF11 L3MBTL3 STIM2 ANKRD60 TRIM27 MTAP OVCH2 COL5A1 GNA15
Column: NIHMS40993-supplement-7.xls-Supplementary_Table_6-Reported_gene
Caption: (CEU cohort, r2 > 0.8). A complete integrated dataset indexed by trait is provided (**Supplementary Table 6**)

Genes (605): ATE1 C2 FSTL4 CNOT1 BCL10 LSP1 FOCAD ADAM15 ALPL CRIPT B9D1 TMEM43 NR1H3 SELL IREB2 TAP2 ATP5MK UQCC1 ERAP1 CSNK2B IKBKB SF1 EIF4EBP2 TIGD5 BIN1 SURF6 MSI2 SKIC2 MICAL1 PTPN7 ROMO1 ALDOA UBE2Q1 RGS1 SETD6 P4HTM ERN2 HOMER2 TSEN15 SPNS1 MAN2C1 STMN3 HDDC3 POLR1H ZC3H12C ZMIZ1 SOHLH2 NARS2 ACYP1 GATM UQCR10 TDRKH PIK3C2A HLA-DOB ITGA3 ATP13A1 TAGLN CHMP2B KRTCAP3 NUP37 PRSS53 UGGT1 CCDC126 MICB TPM1 SLC67A1 COLQ RERE VARS2 LNPEP TEKT3 PLCL2 LRIG1 ADCY3 OSBPL1A LST1 ARID5A PTPN12 MRS2 RAB29 SENP2 LIN52 SREBF1 NT5DC2 MPZL2 ENTREP3 STX2 SFMBT1 IRF5 SPAG1 ZFP69B SOCS5 COL8A2 CHURC1 DCUN1D5 HLA-DRA ATP1A1 SLC10A7 GLYCTK SLC2A9 PRPSAP1 PUS10 POLG2 MSL2 RPIA NUDT2 IGFBP7 H2AC15 IFI27L1 SMPD3 VEGFA TMC2 HACD3 HAX1 VAMP5 HR CCM2 SLC35C1 MSRA DAP C5 SIM2 TP53I3 GLT8D1 SKAP2 CCDC47 TMEM176B SMARCD2 CLIP4 NOP2 LRRFIP2 SLC22A5 CPVL STARD10 TEAD1 EAF2 KIAA1755 ZNF79 ABCC5 ARHGAP31 TTC39B CDC42BPB ANKS4B FOXRED1 CTSG ATRN ATP6V1E2 MRPS21 RBM6 LTB4R2 MPI CEP63 RAB37 HLA-DPA1 TMEM60 CTSF RBM18 SMPD2 ALDH2 DPEP3 FAS TMEM178A ELP3 MX2 MTAP IQCB1 MTARC2 MCTP1 TRAF7 FOXN4 CCDC88B MITF BRIX1 WDR4 CWF19L1 XKR6 TMEM25 NCOA4 ERAP2 ITGAM CKAP2L RPS26 DNASE1L3 ATRIP MS4A6A CR1 PKHD1L1 BARD1 FASTK PRDX2 NR5A1 NFYC RAPH1 TBC1D7 MTHFR TFCP2 MCM3AP GPANK1 CLDN23 SLC22A4 STIM2 PPM1M PARD6A FADS1 LRG1 C4BPA TMF1 ANTKMT TYMP PGM1 PIK3IP1 SLC6A7 SPATA3 HES4 SKIC8 GLCCI1 MYBPC3 DOCK7 GNA12 KREMEN2 EXOC2 GIN1 CTSD SH3YL1 MFHAS1 NAAA PFKFB3 PAM ADO ZNF518B SRR WDR6 GALM TMEM219 SYS1 PNKD IL15 SLC2A8 COG6 HSPA1B SRP14 CSNK1E PLPP1 OR5V1 BGLAP CTPS1 BCAP29 SPI1 MCM8 FCGR2B TAB1 ZNF341 ZNF668 LACTB KHDC4 CENPP PTPMT1 NIN HDAC5 ASCC1 STAB1 CETP SLC2A11 MAU2 EID1 PADI6 ITIH4 AKR1B1 BNIP1 ATP6V1G2 TTC12 NEDD4 YJU2 ANXA2 CDH26 KCNF1 TUBB2A MAPKAPK3 DCAF10 DGKQ CPT1A FAM117B CRY2 GIT2 USP4 ST7L CST3 MRPS9 ATG10 TRIM66 SPOPL PRIM1 HAUS5 TDRD9 KCTD10 IL16 SLC16A7 EIF6 UBA7 CHD1L CPEB4 ST18 KCNK16 PPARG NPAT MBD2 PSENEN HLA-DPB1 YY1 KAT8 NCAPH2 RFC4 ICAM4 TM6SF1 SNX10 RAB22A OS9 PIGP BLTP3B MAP3K3 BEST1 MKRN2 TMPRSS11A RNF213 SNRNP27 ZNF589 ADSS1 VWA5A PSRC1 CCT3 PIGQ ZFP36L2 UNC50 LPL SLC7A6 PDE6G AIM2 PTCH1 CHN1 TSFM GSTO2 CSK CMYA5 H3C11 OR9G1 PCGF2 VAMP8 ADCY9 ANTXR2 SNAPC4 CLEC2D FKBP7 UVSSA GALNT4 DIP2A OR13A1 ATP6V0D1 TNFAIP3 DDAH2 NSMCE4A QRSL1 SNRNP35 CD36 DLX4 BLTP3A EIF2B2 OPTN GAB2 CTBP1 ATM CRMP1 UBE2L3 LIPA RASGRP1 BICD2 ST6GALNAC3 DNASE2 FEZ2 PGAM5 PSMB8 ULK3 LZIC ZSWIM3 BTN2A2 CHRNA5 ARRDC4 VKORC1L1 EEF1AKMT3 RNF7 MYOC TSPAN3 CAGE1 CDC25B EXOSC9 PTH PIAS2 CDK2AP1 ZFP90 PPM1K SPRY4 LYPD2 SNX20 RXRA CARD9 TECPR1 ATP5MC2 CTSH NLRP3 TBCE ACAT1 SETDB2 ABT1 STAT6 PPT2 CFI CCDC77 FIG4 SKAP1 CLN6 PAPSS2 MGST3 ZBTB39 RAB40C SLC44A2 RPS6KA2 CCL5 EEF1A2 FAM177B KIAA0040 ATP6V1C2 UGT1A1 SLC15A4 ENTR1 DSE RREB1 BST1 MANBA TUBE1 PGP BANF1 SOX30 BAIAP2L1 ADGRF1 TESMIN SHTN1 MRPS18C RCCD1 EPHB4 SYNGR1 ARNT ANAPC4 VAMP1 DPEP2 ELAVL2 CREB1 RASD1 HIGD1C DAXX SGF29 L3MBTL3 TMEM50A USP35 REN IL18R1 ATP6V1H DUS2 ABHD8 OR2K2 MOV10L1 BLK ATP6V1G3 RIOK3 RABGGTA LEPROT NXPE4 MMEL1 TRAF3IP2 ETS2 MEGF9 ACADM DARS1 AK8 TOR1B PPFIA1 CTSB CSF1R ST3GAL1 NUP107 MERTK PRRC2A SLC11A1 LITAF CLIC1 MED22 INPP5E FBXO38 SIRT3 CSTA PIGF IER3 ZNF493 ATP2A3 RBL1 SLC45A4 TPST1 AJAP1 SNCA SMAGP DCTN5 POLR1D SIDT2 NPC1 RNF8 TP53INP1 CIAO3 ANAPC13 MLH3 PI16 REEP3 STK24 TRIP6 CMKLR1 OCEL1 SULT1A1 IQCK PBXIP1 PHF11 RPGRIP1 UBE2Z ZBTB24 NRG1 CCR6 COL4A4 GPN3 MRPS30 L3MBTL1 HAGHL DIPK1A CFDP1 HP MOSPD3 ICE2 ACTA2 WDR41 AMBRA1 SFT2D1 GNAI3 GNL3 MPP4 KLHDC10 CKLF CPNE1 MYL2 CYB5R2 PAQR6 PTGDR2 AFG2A ICAM3 NOD2 CISD1 DAGLA CD40 ANKLE1 DBNDD1 ZFP57 ABCG1 NOC3L DUT STAT2 TNFSF12 CCDC85A CEP250 LPAR2 PIGN HSD3B7 CALML4 TOM1L2 COL11A2 SPAG7 MIX23 PLTP FIGNL1 ERCC3 ACOT2 NUCKS1 GFOD2 CHRNB1 OXSR1 DHX35 MRPL39 AMT PHYH ATP23 GTF2H4 PRSS16 STK39 NT5DC3 PKP2 MGAT3 THADA NSUN6 SCARB1 ITPA AMER2 HNRNPH3
Column: NIHMS40993-supplement-7.xls-Supplementary_Table_6-eQTL_gene
Caption: (CEU cohort, r2 > 0.8). A complete integrated dataset indexed by trait is provided (**Supplementary Table 6**)

Genes (89): MINDY1 CLOCK TBCCD1 XTBD1 RASSF6 PILRA TBC1D24 CCDC106 LDAF1 RPL34 MRI1 PPID YRDC SLC39A14 TNFRSF10B BLZF1 ZNF652 DENND4C SPC25 DRD3 ARHGAP24 GSDMA ATIC FMC1 JADE1 COX16 H2AC11 FCGR2B TPM4 SEMA3E ERAP2 PHAX DUSP22 MECOM ZNF69 NOD1 METTL21A NDUFC2 DUSP19 FKBP14 HAUS2 AVP CHRNA5 SPTBN4 KREMEN2 FAM78A ANKRD44 RAB27A AOAH ZNF765 PAFAH2 ROCK2 PRRG4 CHST12 MINK1 PPM1K ICA1 LMOD3 CES2 WNT5A OR8B12 CLC NR1H3 CREB1 SS18 AIRE NDUFV3 IDO1 ZBTB35 DEF8 EID2B QRFPR MCF2L2 RPL29 ZNRD2 ZMAT3 EXO5 CMKLR2 FDXACB1 MAFF MCM8 SLC50A1 TRIM34 CCM2 PLEKHB2 PRPF8 ANKRD22 TNFSF15 KLLN
Column: NIHMS40993-supplement-3.xls-mono_trans-Gene
Caption: (referred to here as cis-acting) was performed by testing SNPs that fell within a **2**

Genes (73): P2RY13 MIGA1 JAML NCF2 PILRA CD300LF ALDH1A1 NRGN SULF2 ADAM29 HIF3A CD163 CCM2 ASGR2 PDP2 HDHD3 FPR1 RPL34 DUSP22 NLRP3 CRISPLD2 DEF8 CPVL AOAH ADM QPCT CD302 CYP27A1 GPR162 AQP9 NIBAN2 H2AJ CA1 MRPL38 ATIC PFKFB4 ASGR1 IFI27 TMEM170B SLC5A12 CD93 CFD CDC25C IP6K2 BRD7 CYP1B1 TNFSF13B LRPAP1 OTOF CLEC12A MAFB CYBRD1 MS4A6A PLAUR MRI1 DRD3 RAB32 CD70 SLC16A14 NACC2 MTMR2 CD36 MXRA8 CSTA PROK2 ZNF467 TRAPPC5 VNN2 EXO5 LILRB3 RNASE2 TNIP1 C5AR1
Column: NIHMS40993-supplement-3.xls-bcell_trans-Gene
Caption: (referred to here as cis-acting) was performed by testing SNPs that fell within a **2**

Genes (25): MFHAS1 NUDT14 ADAMDEC1 ADCY3 MCOLN2 PAM MTRR ALOX5AP SEL1L3 EAF2 SCD5 CYB5R2 SYNGR1 OCEL1 ST14 SLC25A29 DUT GSDME TTC39B NUDT7 CARD16 SELL RNF144B CYB5A SLC15A2
Column: NIHMS40993-supplement-5.xls-Supplementary_Table_4-Gene
Caption: of magnitude of mean log2 expression difference between major and minor alleles (Figure 2a, **Supplementary Table 4**)

Genes (1143): OVGP1 AGA GRHPR ITGB3BP UBALD2 RABGGTA IP6K2 DUS2 FASTKD3 NANOS1 NIN IQCB1 PSD4 ATP13A1 ATP9B SCCPDH LSS ITPR3 SDR39U1 NPHP3 CLDN23 ANKRD12 AGFG1 POGLUT1 SYNGR1 PF4V1 CC2D1B STOML1 CDC16 TTC12 ACOX3 ECHDC2 OSTM1 P2RX1 LACTB2 SNRPB2 GPR180 OMA1 PSMB9 WDR41 FANCD2 NCAPG2 PRUNE2 MAP3K12 IFNGR2 BBS4 PPFIA1 CHPT1 INPP5E POGLUT3 PTER GAA GYPC USP48 DPH2 FOXRED1 EIF2AK1 POLR2D NSUN2 CHRNB1 FAM174B TMEM140 DUS3L MTHFS PLCL2 LCLAT1 TSPAN3 STARD10 OCIAD2 ASAP1 CCSER2 RAD51C SNX19 ATP6V0D1 PHF23 CEBPZ GTPBP4 CYTIP IMMT TRAPPC12 RBM23 HLA-F TMEM9B CMTM1 AFG2B POLR2J CLEC4C ATP5MK MRPS25 MRPS18C LRRFIP2 SH3BP1 INTS4 BBS2 TRIM4 NDUFA6 MAU2 NUDCD3 KCNAB1 GOLGB1 MAP1LC3A MAN2B2 MRPL32 TACC1 CSE1L ICE2 CSNK1G1 TPM2 MRPS21 SURF6 HSF2 ACTR5 NFYC MRPL34 BTN2A2 TMEM60 ENTPD1 ERCC5 L3MBTL2 AMFR SLC68A1 LCP1 TMEM141 ANXA11 RPH3AL MRS2 CEP85 GSTM4 SKP1 RAC2 PAX8 MIX23 AHI1 TSEN54 ZNF148 PLAAT3 ATP23 SUCLG2 CTSB RCSD1 IFT38 DSTN CTPS1 SYTL1 MFSD6 CRLS1 STAM CMTM3 ITPA CARS2 PRMT2 TBCE ATP5IF1 TTC23 GPR137B MUTYH LRRK1 CRYZ EHD4 ACO1 AGPAT1 CERK ZNF33B NUCLEOLIN MRPL21 ZCRB1 ZNF721 SAMM50 SKIC2 SCAPER TMOD1 FIGNL1 C1QTNF6 LST1 ACYP2 GLB1 MYO1G SLC25A26 ARL4A ITM2C EP300 OAS3 CTSW RNF181 SEL1L3 CBLN3 MTHFR TRAF3IP3 MCOLN2 NAAA RCCD1 ST7L LNPEP KIAA0232 SLC10A7 IFT27 TMEM14C TBC1D9B MFHAS1 MBP CFAP97 BAG1 ZNF23 ICMT MAPDA PPP1R16A NGDN RNF167 EHD1 MAPK9 FDX1 MPPE1 FECH TDRD9 TRAP1 TNFSF12 RNPS1 ZDHHC14 AKTIP BRI3BP ZNF79 SGF29 HAGH LGALS8 TRIM37 SH3BGRL3 TAP2 PIGP NDUFA10 RPS21 MRPL52 SNCA FEZ2 DEGS1 FAM184B FAM117B OSBPL2 FES SF1 SLC36A1 NCKIPSD SPI1 POLR1E DDAH2 RFC4 EIF4E3 HNRNPC ATP6V1D CD96 SMC4 SCD5 MPI H6PD SMAD5 ZNF84 CYB5A FLYWCH2 IFI27L1 ZFP57 OXSR1 INVS LDHC TUBB6 CSTB HLA-E ISCA2 EHMT2 ITGB2 RFWD3 ACCS WIPI2 ANXA2 NUDT14 NSMAF DIP2A TTC39B SYPL1 IRF7 SLC67A1 XAF1 MAD1L1 MTMR3 TGIF1 CDS2 CTSK MANBA SLC22A5 SLC38A1 RPRD2 LPIN2 CAPS CAPG P2RY11 FCRL3 LY6G5C SOWAHC ERMAP CREB1 KLHDC10 PMM1 TMEM176A EML4 IREB2 ARHGEF3 ENTPD4 PPIE MTG1 NFKBIE SNIP1 VKORC1L1 FKBP1A NSL1 ACP6 HMGN4 PIGN EPRS1 NR2C1 ZNF500 PUS7L MRPL54 GM2A RREB1 ENOSF1 ZYG11B ARID1A CENPV KCTD9 TIGD5 ALOX5AP CNTNAP2 NUDT2 GSTT1 RPL9 DFFB GPD1L CLEC12A TIPRL ZNF669 ACTA2 CRELD1 UBE2L3 RNF213 SIRAL2 OPA1 ABHD6 SRA1 TANC2 AKAP7 MTRR IMMP2L NDUFB1 TMC8 PAPSS1 FIS1 MED4 ABCF1 SYS1 PDCD2 NSMF HSPBAP1 USP47 ANKMY1 CANX EXOSC7 SLC66A3 OGDH SRXN1 PTPN12 MYL12A QRICH1 KANK1 SLC41A3 GSDME IFI30 NPHP4 ZBTB14 FBXO28 APOBEC3C EIF2B2 EEF1AKMT3 TRIP6 STAT6 H2BC5 COL18A1 RCHY1 ROGDI RAB2B RPGRIP1 DGKQ HEBP1 CTNNAL1 OAS1 NSFL1C BNIP1 IFNAR2 PLEK MASTL COQ5 CSNK2B PARP10 CNDP2 CSF1R LACTB L3MBTL3 SLC15A2 TMOD2 MINK1 GNPAT MANEA SRI LY96 UBR7 MTERF4 CASP7 MTIF3 COX10 PYGB EIF5 MGST2 TM7SF3 GNMT ITIH4 TEF S100A13 GSTM2 NOL8 TOMM5 ELOA COG1 TPMT PLCB2 CYFIP2 FAM76B BTN2A1 TSTD1 LXN KRT72 HLA-DPA1 UBAP2L ERAP2 CWF19L1 CTSS MIF LIPT1 ADORA2B SLC2A8 HDHD3 HSD17B12 TRIOBP TPP1 LPCAT2 PHGDH PGP AP1B1 IL15 WIPF1 LYPLAL1 MXRA7 MKNK2 LSM8 GNAI3 HEXD NTNG2 NIPA2 CCDC134 N4BP2 USF1 COX7A2L GGA2 TPRA1 CD1A TMEM44 FOLR3 CCS DCXR MRPL19 ZNF800 GCN1 ZRANB1 HSPA4 EMC1 WDSUB1 DCLRE1B ARSA FMO5 TULP4 TAF1C RPUSD4 NR1H3 NPC1 QDPR MTMR10 CHURC1 HLA-DOB INO80C SNX2 RAB40C PDZD8 CCDC71 TENM4 SNX16 LIAS DDT SPRYD4 HSF1 SELL ENDOG TECPR1 LEPROT ATF6 POLR1D RBCK1 GALT DNAAF11 FCHO1 GATB SOAT1 KIF1B CAT MED16 BRWD1 VIPR1 SERPINB6 B3GALT4 ANXA6 SFXN4 TCF12 KIAA1328 RELT DECR2 POLR1H PTBP3 CRISPLD2 WARS1 MUL1 MRPL53 SNRNP25 KLF2 XKR6 GNA12 RRM1 ATP6V1E2 CDK10 RAP1GDS1 SERPINB1 MDM4 ABHD12 PSTPIP1 LYRM4 MCUB CLIP2 TRAPPC4 SMYD2 AASDH VAMP1 STIMATE ELP3 SEH1L HSPA1B PITRM1 FAHD1 RBM6 CKAP2 ZFYVE19 NIT2 NUDT18 GGT7 TSPAN14 YWHAG TTLL5 PPP1CB NPEPL1 PEX6 DCAF4 MAP2K5 RELCH CDC42SE1 PPHLN1 GALNT4 ATE1 ASCC1 RBMS2 LONP1 PRSS53 TRA2A GOLIM4 GORAB TUBGCP2 STEAP3 RGS1 RIMKLB HERC2 KIAA0040 CERS5 ELL MYH9 EMC8 NDUFS5 CDKAL1 NUP42 SRP14 TSPO SLC35C1 POLR2E LY86 DYNLT2B IFT88 RNPEP ZMYND15 RNASET2 PTPRN2 ZBTB25 ZNF589 TBKBP1 CCT5 GCNT2 PARP14 ENPP2 NTAQ1 PIGF TMEM176B RPP38 SPSB2 FBXO34 EML3 CYP4V2 DHX38 VPS13C PIGM DAD1 SAC3D1 TXNL1 NUDT13 TWSG1 RIOK3 UQCRH PPM1M RPL36AL SEMA4D HOMER2 IL16 HLA-DPB1 DUT DNAJC15 WAC ADAT1 CDK5RAP2 CHD1L MTHFSD BTN3A1 UGDH ACER3 ZDHHC5 TNRC6A ORMDL1 MRPL43 LDAF1 ZNF215 UQCR10 GNB1L POLR2L UVSSA ACADM CTSH TCFL5 ERICH1 CHMP2B ATM LRRC23 SURF1 MRE11 N4BP2L2 INSIG1 ARHGEF19 GPX7 ADAMDEC1 KLHL5 LYSMD4 CEP104 CACNB3 FLYWCH1 HES6 SGTB TSPAN32 KLHDC4 PTTG1IP CDC25B ZNF514 PIK3CG SLC11A1 CACNA2D4 NME4 PAM CTSF EFHB RRP7A ENC1 TMEM71 MEGF9 HIGD2A COMMD10 CDC7 NUP43 RAB23 FCRLB CENPU TACSTD2 SNRNP35 VARS2 DARS1 CLEC4G ST14 RNF144B TIMM10 TBCD MAN2C1 DNLZ OSGEP ALDH9A1 DNAJA4 TES ERGIC1 CYB5D1 SRR NARF YEATS4 KCTD10 DOCK7 ZXDC SPNS1 FN3KRP TBC1D31 INPP5B SLC22A15 GRAMD4 HADHA CFD INO80E CYB5D2 USP4 LYAR SNAP29 MAP6D1 TMC6 HADH FARS2 DIP2B CLDN15 ZP3 ZMIZ2 CCDC24 FAM177B ADHFE1 DEF8 WDR18 ASL ABHD17C SMAP1 MCM6 OTULIN CAMK1D HSDL2 KLHL36 ZFP90 FOXRED2 TOM1L2 SIDT2 SERPINB9 ACACB TRAF3IP2 MVB12A LPIN1 PCBP2 DPYSL4 HDDC2 AMACR NUP210 DAP SPG7 MDC1 MGST3 DCTN5 OLIG1 SLC23A3 CPEB4 PRDX5 TMX4 TMEM101 MICB NIPSNAP3A PIGB ERP27 PELO PRDX2 FNBP1 IQCN AIM2 CPSF1 PHF11 PDE9A PILRB PIGZ PKNOX1 NELFCD THOC5 ZC3H3 OCEL1 WDR97 NUDT7 IRF5 PROK2 MTARC2 HEATR3 GATM CHFR SLC15A4 CDC42EP3 MS4A7 CIPC MRI1 LYL1 SLC25A16 MRPS9 NNT CENPN COPG2 PRPF4 SOD2 VAMP4 OR7D2 LGALS2 SPRYD3 GSTO2 ADCY3 TATDN2 SAR1A PSMD1 LIN52 SCRN1 SQOR GUF1 SENP2 LYRM1 PUS3 EIF2S2 SERPINF2 ADGRG5 SETDB2 TMEM80 NUCKS1 HRAS QRSL1 APOL2 SPAG7 HAGHL RAB24 CCDC25 RPL17 FCHO2 IKBKE MMUT GAPT ZSWIM7 PGM1 PPIL3 MYOM1 TRIM66 VTA1 ZNF429 CIB1 SVBP RNH1 MEI1 MAP3K8 NMNAT3 GFPT1 EXOC4 PRR4 MSRA ME2 CRBN XRN2 CAMLG B3GLCT KYNU C5 PIK3C2A MRPL35 PGAP6 CHI3L2 ARNT DHTKD1 CYB5R2 BARD1 SCFD1 ECHDC3 WDR55 RALGPS1 TYMP SMG7 NSMCE1 DOP1A LHPP CCT8 MUC20 CD151 CRIPT RALBP1 WDR48 BCL2L11 TAGLN GGACT ADCK2 PRMT6 ZC2HC1A NR2F6 RYBP VEZT ZNF318 RPL22L1 S100A12 STOM ABHD10 TRMT10B SUMF1 TMED9 DOCK8 CLYBL SLF1 TRAPPC2L NDUFA12 SP110 ACYP1 UBE2G1 MR1 MCPH1 PAG1 CWF19L2 INF2 HPS1 RNASE4 DXO HIBADH CENPP MKRN2 EIF2B1 GLS PER3 MLST8 SLC7A7 CALHM6 SOS1 POMC IGHMBP2 CTSZ PYCR2 PIGQ CPNE3 DGCR8 RBBP8 EID1 CENPK TFCP2 CAMSAP1 AMT SYK RALB TSGA10 RPA3 GLRX5 BCCIP SIVA1 GNL3 GTF2H5 HNRNPH1 SRBD1 YWHAB DMAC2L TRAPPC5 TM2D1 LRWD1 RWDD3 CLEC2B ZNF266 ZDHHC18 TSEN2 TTC32 UBA52 THBS1 ANAPC13 BSCL2 MED22 OPTN SCP2 PFKM ELP2 ACOT2 CDK2AP1 UBR5 ALS2 CD86 ADCK1 IFRD1 LANCL1 TMEM50B TIFA MEAK7 GSR CAMKK2 MRPS7 KIAA1143 UTP4 ARPC4 SUPT3H C2 ACAT1 UBE2I ZNF668 SEMA4G HYAL3 MLH3 ATG16L1 PSMB8 VPS28 LPXN CCDC66 HSD17B8 ARHGAP22 DPEP3 TLE5 LRRC58 DCP2 FAM120B DDRGK1 CEP192 UCP2 SYNGR2 MS4A14 TMED5 TBC1D15 DBNL MAD2L1BP ANAPC4 CHST13 CTNS CSTA TMED6 PPP3R1 DDX24 EEF1A1 STX2 SNRNP27 GSTM1 CEP63 EMC4 DAAM1 HSD17B11 UTS2 MLKL HLA-DMB DRAM2 NMRAL1 CIAO3 STK25 TIMM22 TMED4 TSPAN17 LRRC28 BCR GPX4 ARV1 EAF2 RPL8 HMGN1 NIP7 LTA4H CISD1 MGMT AMDHD1 HMBS VASH1 MED8 ZNF143 STMN3 SAAL1 TRMT112 RDH5 SLC25A29 PFKFB2 DIABLO VAMP5 METTL21A BANP MCEE TREML4 SLC25A37 RPP21 HMBOX1 DAGLB ZNF101 PHYH IFNAR1 GNB5 SLC25A34 LYZ XRRA1 KLHL8 CARD16 UBA7 CCDC77 COMMD5 UROS DYNLT1 GDE1 SWAP70 ATG10 IFIT5 THEM4 NUP107 GATC ZNF626 NT5DC3 PYROXD1 KDELR2 DR1 LRRC14 H4C8 CPNE1 SLC39A3 IL11RA RABEP1 SIGMAR1 MRPS6 WDR4 SRPRB METTL27 LINS1 COQ2 MTFR1 ALDH3A2 USP36 SAXO6 CTNNA1
Column: NIHMS40993-supplement-2.xls-both_cis-Gene
Caption: 45.9% to monocytes and 21.8% shared between cell types (Figure 1, Supplementary Figure 1, **Supplementary Tables 1**)

Paper: PMC3437404
